Paper: PMC6888136
Gene lists read by software from the paper's tables and supplementary files (Rummagene). Names were converted to human gene symbols, whatever the organism studied; row order is not kept.

Column: ijms-20-05752.nxml--Antigen_Target
Genes (6): PODXL, CD9, L1CAM, DSG2, NDP, HSPA8
